Paper: PMC10533568
Gene lists read by software from the paper's tables and supplementary files (Rummagene). Names were converted to human gene symbols, whatever the organism studied; row order is not kept.

Column: 41523_2023_572_MOESM2_ESM.xlsx-Supplementary_Table_3-Unnamed_1
Caption: therapy in combination with chemotherapy as part of the TCHL phase II clinical trial (ICORG**1**)  Supplementary Tables 1–17
Genes (52): FGF4, GATA3, ESR1, CCNE1, KMT2D, PRDM1, RAD51C, NF1, ZNF217, MYC, CDH1, KAT6A, BRIP1, CD79B, PARP1, GNAS, AURKA, ARID1A, KMT2C, RNF43, ERBB3, FGF19, CDC73, LRP1B, FAT3, FGFR1, PTEN, RUNX1T1, GNA13, ERBB2, RARA, ZNF703, ATM, PRKAR1A, CCND1, BRCA2, MAP2K4, ARFRP1, DDR2, MDM2, FGF3, PRKDC, NCOR1, PIK3CA, CDK12, MDM4, SPOP, TP53, MCL1, EGFR, NBN, MAP3K1

Column: 41523_2023_572_MOESM2_ESM.xlsx-Supplementary_Table_4-Unnamed_2
Caption: therapy in combination with chemotherapy as part of the TCHL phase II clinical trial (ICORG**1**)  Supplementary Tables 1–17
Genes (1930): DCDC1, MON2, ZCCHC9, GRIA4, PLCE1, BMPER, ACO1, CDK1, LIPM, DGKB, SEPTIN4, NEK6, ANKRD30B, CATSPERD, CCSAP, ADGRV1, CERKL, VWA5A, A2M, TMEM63A, PEA15, GAS7, GPSM2, BORCS6, TMC7, TADA2A, GRIA1, ADGRL1, SORL1, SEC62, SUPT6H, MYO15B, TDRD9, PPP1R9B, MEA1, SHCBP1, IFNG, APOB, AK1, LPIN1, USP6NL, C1QC, SIX5, PRKCQ, KRT10, MAFB, CAND2, SEMA3D, CRK, BIRC6, TENM3, ZNF540, PPP1R12A, IQCH, MARCHF10, VPS13C, FIBIN, ITGA7, TNKS, ANKRD12, PSMA8, NRBP2, STXBP5L, TNS3, CYP2E1, NOTCH3, CABLES1, AKAP5, PKD1L1, COL4A1, CAND1, GRXCR2, RTKN2, AP1B1, ARFGEF3, SLC30A3, SLC39A12, DMXL1, QRICH2, PPFIA3, SMARCE1, FBXO41, SCN5A, SBSPON, CSF1R, CCDC77, ACACB, OTOGL, EMC3, PTPN22, CCDC178, HVCN1, ZNF416, NIBAN3, ARFGAP2, HOXD3, MEGF6, RNF11, FBXL8, MRAP2, WDR25, OGDH, FREM3, CPNE3, ITCH, LHPP, TOB1, BCL6, FASTKD4, PPTC7, DHX32, TRMT6, TRAF7, ADRB1, ZNF470, NLE1, PTPN14, CCR7, HEPHL1, ZNF534, USP36, GP5, MRPL44, SMYD4, ZNFX1, SLC38A12, GPBP1L1, ACTN2, MAN2A1, LCOR, TADA2B, GALNT16, ERI1, MMP16, UBE3A, COL5A2, CMTR1, DYNC1I2, ASAP2, PGAP3, SNED1, WIZ, FAM117A, COL6A6, ACP2, OR7G1, C16orf96, QSER1, ZBTB4, RIPOR1, ACTL7B, COG6, PCDH15, ROR2, MYT1L, MYOM1, TYW1, ENTPD3, TNN, H1-2, SLC35C1, OR10J5, BRD10, FAHD1, GATB, DCHS1, BICC1, ZNF536, PRDM15, ITPR1, STYK1, SLC19A2, ZNF831, COPB2, OR2L3, IGF2BP2, TEK, NSRP1, CCDC50, STK10, RHOBTB1, CLASP2, OR8H3, CPNE7, SPG11, TRIM67, AGO2, MLXIPL, EPHA6, ADAT1, GABBR2, CRYBB2, ADAMTS14, MAP3K13, LRRC4, ENPP2, DPP8, RBM44, XIRP2, GRIK2, RDH12, TMEM102, FCHSD2, VKORC1L1, BRD8, ZNF528, ADAMTS2, GRK5, PTPRH, IKZF1, ZNF460, NDUFS6, OR7G2, ORC3, HMGA2, KCTD10, RBL1, BAHCC1, ATG4C, KLHL31, RNFT1, GCLC, BEND3, CRISPLD1, PRIM1, CD96, PID1, DNAH1, METTL3, CSMD3, ATXN1, PRAC1, BBS2, CLCA2, GALNT9, GYS1, ANK3, SOD2, ZBBX, PROCR, SRRM5, RYR3, ZNF571, MSH3, PARD6G, GDAP2, ARHGDIB, ATP2A1, MYO1D, DEF6, TRIM55, SNX7, C8orf48, MCM7, PPP1R37, CSGALNACT2, TIFAB, ANKAR, ZC3H12C, JHY, NUTM1, CCSER1, KCNH6, SPTLC3, ANGPTL3, ICA1, DDX17, SLTM, THAP6, PLD1, WDR19, GANC, TERB2, LARP1B, STAB2, PRMT7, ULBP1, MED1, DPYSL2, SLC12A6, PLIN3, ABCA2, CYTH3, HNRNPU, RNF157, SPTBN5, SESN2, ULK3, OTOP2, LRPAP1, PAPPA, RNF4, CCNT1, LCP1, DNAH9, PYROXD2, ZNF469, ANO7, PYCR2, DOCK6, CALD1, RAD9B, PALM3, WRN, UCK2, SOX9, SH2B3, UGT1A9, CIMIP2C, ETFBKMT, IL13, UNC13B, CEP104, PREX2, ZNF771, ZNF316, AFM, CD6, SCG2, IDH1, PRAG1, SIRPB1, SLC30A6, CTSV, SIX2, AKAP8, SEC24B, EEF1A2, TP53BP1, NPRL3, CD248, KCNU1, ZMYM4, SOX5, CD160, GRK7, MPHOSPH8, ZNF155, GOLGA4, SOX11, PAPPA2, STOX1, SMAD4, REC8, DSG2, GALNT3, OR3A1, UBAP2L, TFAP2B, ZNF408, PNMA8A, OR2G2, KCNA7, DRC11, ENOX1, MAP3K5, DDX43, OGFR, GGT7, ZNF229, LRIT1, AK7, ACAT1, PMPCB, UBAP1, XCR1, PI4KA, H2AC21, KIAA0319, GPX7, DENND5B, SDK1, MARCHF11, CATSPER1, FUT8, PALD1, EDEM2, TRPV4, TMEM259, AKAP12, TIAM2, PKHD1, SSTR3, MMP19, GJA5, TRPM6, CBX2, PAX2, LACC1, NYNRIN, KCNH2, SALL4, RANBP2, HIVEP3, ZCCHC24, M1AP, SEMA6B, FAAP20, INO80D, MEIS2, CELSR3, CACNA1G, SLC23A2, NLRP8, CSN3, WDR59, HERC6, LLGL2, CARMIL3, TCERG1, DCHS2, PPP2R5B, PBX3, PXYLP1, TMEM174, RTN4RL1, SLC24A1, ALDH1L1, PAK5, IL6ST, ATM, SLC1A5, SMPD4, HES4, SMC3, CDH12, NUP214, MRGPRE, ADGRF5, MYO9B, SLC5A1, TRDN, CYB5R2, KLHL26, KIAA1549L, UQCRB, CNR1, SLC9C2, CCDC188, ZSWIM8, ZNF135, PDIA3, GFM1, KHSRP, SEMA5A, UBR5, CUX2, OSBPL6, ASB3, ADAMTS18, MAPK9, AHCYL2, CAMSAP3, DUSP29, ZBTB1, LSR, FDXR, LMNA, DLST, PLPP1, SLC5A2, DPEP3, ACADM, RUNX1T1, LMTK2, SLC4A2, NOB1, ERMAP, OR10G3, VNN2, ZNF462, PARP16, SLCO5A1, FOXP1, PML, MATN3, SDK2, AGBL5, RELN, RET, MEGF9, CDC27, PRSS57, KIFC3, SIN3B, PCDH1, FAM219B, GATA3, PLA2G4D, KCP, NCAN, ANKK1, CNNM1, TDRD7, ZBTB47, COG5, ZNF429, BCAT2, UTRN, HOXC10, CFAP65, HECTD4, FANCM, MYO5C, PRPF39, ATXN1L, DIDO1, KDELR2, HTR5A, OR7D4, SP100, FAM184B, GLB1L3, ZNF432, DAZAP1, EMC10, ESM1, FDXACB1, TBCK, ZNF106, EP400, DNAAF10, MMRN2, EPRS1, ZNF483, MMP21, GIGYF1, DYSF, CUL3, ALK, ZNF654, ZFP28, EYA1, KCNJ16, HPN, IHO1, CCDC141, PABIR1, KLK8, LRRCC1, SCP2D1, MCM6, TCN1, CPNE8, ABHD3, PER2, DYDC1, PDCL2, STARD13, CDKN1B, FAM151A, ALOX15, WASHC5, TRAPPC9, MTERF2, ZNF205, BRINP1, FBXW7, SLIT1, SCN3A, LYPD6, SORCS3, TMC8, PAX7, ZNF132, HEPACAM, NEURL1, CHST11, KIN, PNMA1, COL4A3, CRB1, PCDH12, VTI1B, ATP2C1, DSG1, NEURL2, GAL3ST3, DENND2A, CNN3, GJA10, MAP3K11, ATP1A4, BCR, KLHL29, SMYD1, CYGB, TRPS1, PCDHA1, HCFC2, MYH13, OSBPL9, DENND4B, CACNA1E, ZNF197, WFIKKN2, GLDN, RSPH6A, HIBADH, NTM, JAG2, SCN4A, KIF27, RSBN1, ENTHD1, CNOT4, DCK, RAI14, CBX6, POM121L2, SCNN1A, FOXI2, GABRG2, MCC, PTPRU, ZNF331, RFX2, PFKL, KCNG1, SPEG, SOX8, GP2, MBP, ANKRD11, ITGA2B, PEDS1, TENM4, NANOGNB, KCNH5, ALDH1B1, PIM3, OR2S2, WDR64, RAD50, SETX, CEP55, RFLNA, DISC1, ZNF766, PSMC5, TRRAP, COX19, CORO2B, SUPV3L1, RNF20, TRAK1, KLK15, CNST, PRKD3, CFAP57, WHAMM, SVEP1, KCNB1, CFHR5, RBM19, NUP188, MMACHC, KCNB2, ZBTB7C, RASSF4, PALM2AKAP2, ZNF777, CAMTA1, CHRNG, NHSL1, KCNK2, SORBS3, BPTF, CA1, HEATR6, METTL25, CD1A, FRRS1L, ATF6, CAPSL, WDR47, MROH2A, PARD3, LMLN, OSBPL3, CENPB, SIGLEC12, ACSM6, METAP1D, PIPOX, PTPRJ, ZWINT, ENPEP, EHBP1, UHRF1, RECQL4, CNTN6, EFR3A, ARHGAP40, PRKCI, PRTG, OR13F1, NAE1, RBM24, NAV3, SPEN, FAM131A, KCNA4, FAT1, PKHD1L1, MLST8, ELAPOR1, SLC26A4, MEX3B, EPB41L4B, OTOG, ATAD3A, FHOD3, FOXJ2, KCNJ2, ALPK2, SLC36A3, FNBP1, CABP4, LRP2, RFC1, IGF2BP1, NWD2, ZNF841, ZNF365, KDM1B, DNAAF8, ITGA5, ZNF318, MEPE, CD22, CNTFR, KDM3A, TPPP2, TNRC6C, FADD, ZNF605, ZBED6, CRYBG3, CCDC27, SYT14, PRPF19, IQSEC1, TMEM117, GBP2, XPC, NFKB2, HGF, CNOT11, AVPR1A, NCOR2, TRIP12, ACY3, SHROOM1, PEX10, ZFP36L2, FMN2, MANEAL, UTS2R, STAP2, ARHGAP17, JMJD4, RNF43, B3GAT2, SLC25A46, COL21A1, RPL13A, RND1, PSMG1, CEP83, STON1, JMJD6, TBX2, CPSF4L, OR9I1, ERCC6, KCNA3, FBXO34, ADAM22, COPB1, FGD5, MRPS31, ZFP41, CBX4, HIVEP1, PALMD, PRPF38A, SRC, VPS72, CDHR3, RLF, ATP6V1B2, AP3D1, HAND2, ZNF417, CHD4, TBL3, TAF12, RC3H1, DUOXA2, AOC2, FNIP1, CECR2, COX11, PRKAG2, TFDP2, TTLL5, DLK2, SSBP2, NOL6, MTMR7, CAMK1, GOLIM4, CCDC157, CEACAM5, TRANK1, BIVM-ERCC5, HSH2D, FRYL, RRAGA, AKNA, FZD9, USP7, SLC30A7, NEK11, GPRIN3, RPTOR, TRIML1, UNC13A, DOCK5, SPAG9, PRKDC, AQP2, KLK5, LMX1A, DPP10, ANXA3, STARD10, SHQ1, PPIL6, ZAN, MTCL1, PDCD4, PSME4, TMEM215, CDK10, BOC, ABCA1, ISYNA1, PARD6A, PPWD1, ZNF548, C6orf62, KYNU, GNPDA2, OTOF, AGTPBP1, MB21D2, SLU7, SATB2, CNGA1, HEATR1, CACNA1S, PITX2, KIAA1217, TOR1B, RSPH9, WIPF2, GLB1, MUC5AC, RAB11A, SLC18A2, P3H2, PDLIM4, CFAP36, MOB3A, TTBK2, FOSL1, USP43, NCOA1, ABCA4, ARHGEF10L, IL16, ZNF544, ZNF804A, LCE1F, C2CD2, KAT8, SRP68, ACP4, RPS6KA1, ZNF337, PLEKHG2, DGCR8, HAS2, RPL23A, IGFN1, C1QTNF1, FCN1, P3H3, SKA3, NUDT14, SLC9D1, FGD6, FRMD3, FGF19, TRIM56, CRHBP, MX1, CCDC122, CFAP74, TTC21A, CEBPB, KBTBD2, MC3R, KLHDC1, CYP11B2, VMO1, SHANK1, CCNF, CEP295, LRRC66, CHRM4, SYN3, CDH22, RAB2A, ITGAD, CMTR2, CHUK, EFCAB3, VPS13A, ZNF18, TUBA1A, CHRAC1, SNX31, ALMS1, MAPKAPK5, OMG, DHX8, G2E3, GPR83, CASZ1, GAD1, PRDM6, HGSNAT, SETD2, ZSWIM6, CNNM2, CATSPERT, CTSC, CDK5RAP3, CEP164, AFDN, PKP4, DCPH1, COL18A1, TMC3, COG4, SLC4A10, KDR, UBR4, CLCN6, ZNF341, CPA6, TBC1D17, MDH2, TCIRG1, IKZF3, IGF1R, VPS4B, FKBP5, MAST1, LIG3, TPD52L1, TEKT2, ADAM19, SPTAN1, INO80C, FAM187A, MRM3, USP54, FHIP2A, TBC1D21, KMT2D, NAV2, SRSF10, H1-5, ADAMTS9, ANKRD1, CCDC6, CNTRL, MRPL38, SREBF1, NEBL, ITGB4, VAV3, KSR2, TMEM178B, MIPOL1, PRSS55, TAOK1, ABCA7, IKZF2, MYOT, TFAP4, DNMT3L, BCAS3, MTF1, MICAL1, ALKBH2, WNK1, ZBTB45, ZFYVE26, POLD2, BMS1, B4GALT4, BTBD8, FLNC, TGM6, HMCN2, TM4SF4, MEI1, ZNF107, L2HGDH, FAM186A, PI4K2A, TELO2, ARHGEF28, LSM10, MMP27, RIMS4, SLC16A5, OR4K14, PODXL, UGT2B4, TUBGCP2, CASKIN1, RHOBTB2, USP20, CPSF3, BAZ1B, R3HDML, PCNX2, ACTR6, SPRR3, PCDHGA2, PLOD2, ZNF44, NPNT, UTP20, MYH2, MDM2, SP4, THSD7A, SAP25, DZIP3, BNIP3, SLC35E2B, HIRA, SNX33, RGS22, LOXL4, TOGARAM1, ERLN, TMEM45A, NLK, CPEB3, ZNF770, PLEKHA3, SERPINF1, FOXI1, BCAS1, TRAFD1, CEP250, NUDT15, LTBP3, SPAG1, GEN1, IQCK, CLIP2, POU3F1, RDX, ZNF358, NUP210L, AURKA, GGA3, GDAP1, INTS1, IL23R, DENND4C, REV3L, HSPA4L, MMRN1, ZBTB7A, METAP2, BLNK, SLC10A2, ZNF772, KPNA6, ABCC4, NUP155, CD55, TEAD3, TRIM36, ADGRD2, HTN1, PROK2, KRT1, CHRND, TXLNA, ACR, GARNL3, GNL2, HAO2, VSIR, PDE7A, SH2D3A, PDLIM3, ATP13A3, SEPTIN9, TF, MICAL3, SGSH, ADGRB2, PHLDB3, TULP4, ZNF48, ENPP1, TOX, WDR62, USP35, LRRC63, CBR4, GALT, PPIL4, ISG15, SAMTOR, BLTP2, ADAMTSL1, MRPS17, CIART, PLAT, MEX3A, GRID1, PHLPP2, DSCAM, PDK4, SLC27A5, SPN, NDRG1, TBC1D1, DYNC2H1, GTF3C1, ANLN, OGN, PUM2, COL5A1, MAP4K3, TMPRSS9, ADAMTS20, PSD, WDPCP, KLHL40, SH3D19, GDPD1, MYCBP2, CDH23, SOX12, SOCS3, NINJ2, ABHD13, ANPEP, ZDBF2, SHD, MYO7A, CEP70, SLC35D2, AGAP2, OVCH2, TOR1AIP2, NUFIP2, IFT140, LEPROTL1, SRP19, CDC42EP1, TUBB4B, SLC6A6, SLC2A7, SH2D3C, CDH4, TBX4, KANSL2, NID1, XRCC4, GULP1, GJA9, AMBRA1, ROBO3, HIPK2, ERLIN1, INTS4, KMT2B, CLEC4F, CELSR2, IFTAP, PRR35, PNKP, EEPD1, HSD3B1, NKAIN4, ITIH2, PSPC1, SCAF8, CLASRP, SRGAP1, C10orf71, MSH4, MED13, CRISPLD2, USP24, PRRT3, NPAS4, YWHAB, SLC30A10, NOD2, DGKZ, FAM90A1, POLRMT, MED12L, TRIM32, ZNF530, MYLK, CLSTN1, TNPO3, LIG1, NUFIP1, MPP4, TAS2R3, ARAP3, CPA1, FREM1, POLQ, DIP2C, USP42, NCKAP5, VTA1, CHCHD6, DTX1, FAP, LRRTM1, STIM2, MBD6, PLCD3, SLC7A5, GALNT15, ADCY9, TIGD3, GREB1, INTS2, EXOC3L4, CTNNAL1, SYT8, CDH18, RAET1E, DNAH6, TP53, MTARC2, ITGAV, CCDC82, FOXRED2, PDCD11, CD5, CD93, RBBP5, CACNG1, GAP43, RBAK, PHF3, FAT4, ALPI, FAM133B, ZFYVE21, FH, MATN2, ZNF292, CFAP69, CLN3, USP38, TTLL10, PTPRM, TSC2, CANT1, NOTCH1, MAP2, C19orf38, RHOT2, ENO3, VPS8, MARCHF2, GPSM1, WDR24, TRAIP, ARID1A, MAP2K4, LMO2, DHX30, OR2D2, IMMT, FAM135B, SNX20, CCDC158, CELF3, FAM47E, COQ6, SYNPO2L, PCDHA3, SARDH, EEF2, ATRIP, PGGHG, YTHDC2, TRIP11, DUSP15, SEZ6L, PARP6, AGBL1, CERS5, IGSF9, ITSN2, DRC9, MEGF8, LIN9, EIF3A, ATP6V1A, RPS6KB2, POC5, BRSK1, SP2, TPRN, HAT1, GLI2, GBP1, HORMAD2, DPH7, PANK3, SPATA13, MIPEP, ZNF773, RBBP6, ZNF541, LRTM3, HERC1, ARID1B, RYR2, UNC45A, ELL3, GAD2, PIK3C2B, SETD1B, GATAD2A, PCLO, FBXO31, DNAH8, CIB1, TCF4, OMP, ZFYVE9, MKS1, LRRC3C, GRIN3A, PSMC2, CALCOCO1, MTFR1, SAMD4A, SLURP1, SLC4A4, LIN37, TMBIM6, ZNF566, PRDM16, TATDN2, PDZRN4, TAGLN3, CCNA1, TET1, DNAAF1, MRPS6, CARD6, DHX9, ZZEF1, ASPM, FER1L6, BEND5, MEIOC, EXOC2, CARF, MYO16, EBF3, SH2D5, MR1, ZPBP2, F2RL1, EID3, RBBP8, SH3GLB2, FER1L5, CCT6B, COL14A1, XKR5, PDGFRB, PRRC2C, CIT, CNIH1, SLC35F3, FERMT2, ZNRF3, NDUFAF5, PLXNC1, ZNF267, RAG2, CTNNBL1, DENND3, CRYZL1, RAB5A, FABP7, GDF6, TIPE2, CFAP91, MYRF, CD163L1, POLR1A, SP140, RBM34, MAN1B1, TOPAZ1, CYP39A1, IMP4, ZFAT, POP1, MAGI1, PTPRT, NDNF, FBXO5, TONSL, ZNF568, COL6A3, EPHX3, LCT, FUCA1, LRRC31, PREP, PCDH17, SMARCA2, GMEB1, KIF9, GPATCH1, TECTA, UBE2E1, ALDH16A1, SMTN, DENND4A, TMED5, SCOC, EMILIN1, PANX2, DNAI2, MUS81, AASDH, GIMD1, TMEM183A, ANO6, PCDHA6, HSD17B13, SCN8A, DCAF8, SLCO1B3, GSDMB, FFAR2, FTMT, SOCS4, AFP, SNX9, PRUNE2, NSD1, FGA, CA10, SPATA31E1, ZSCAN31, ASCC1, CTTNBP2, CDH11, SMAD1, SEMA3G, PCDHB15, UNC80, CLTC, POLR1F, SIK2, LRRC2, SEPTIN8, ALDH3B2, IRF6, ASH1L, CRYBG2, PNPLA1, SLC4A1, VPS39, HYDIN, SEZ6, RAB14, ZNF394, MRGPRX4, ADCY6, PLCL2, ARHGAP39, TANC2, WASL, GMPS, HTRA1, NFRKB, POGZ, CD38, CCDC97, ABCA10, MAPK8IP3, VIRMA, UNC13C, TEX14, GCOM1, PPP6R3, UBE2C, WDR87, CNOT6L, TRIM6, ARL14EP, ZNF710, MT4, NSD3, ABCA9, PCSK4, TMEM131L, NCKAP1, IFIT1B, GLP2R, INVS, SLC24A2, KDM5A, ZSCAN29, SLFN14, NAT2, TRIM59, RNASE4, KMT2C, CD2BP2, DNTTIP2, SSH2, NPIPB3, LRPPRC, SEL1L2, DRAP1, AKAP13, SLC68A1, FUS, SWT1, LARGE1, MEIOB, BRWD1, TDRD15, OR1M1, SLC41A2, GALNT1, SKAP1, LIN7B, NKAPL, PAM, PRRC2B, STT3B, LUC7L3, RIMS1, USP25, CSPG5, PCDHB6, PLEKHA7, SZT2, EXOSC5, TACC1, HEPACAM2, NOL10, MYBPC3, MAP4K4, PPP1R16B, OSBPL1A, CFAP61, ZNF334, PSAPL1, TNC, PBX4, GJD2, NUMA1, PRKD1, LRBA, SOX17, HOXB1, FNBP1L, HSD17B12, SEPHS2, LTB4R2, STAT6, RYR1, ERBB2, SSC5D, RADIL, OR10G8, C1RL, GAREM2, SEC14L3, DAPK1, TCTN1, IDE, DICER1, TLE1, ZC3H7B, C9orf50, VLDLR, DPYS, MSS51, ITIH1, CSMD1, PPP1CB, FOXP4, CRLF3, LIPT2, PPL, ZNF160, PHTF2, PIKFYVE, CCDC87, ATG2A, TBC1D20, LRP1B, PTPRC, VEPH1, ABCC8, ANK2, CCDC112, PCF11, TEKTIP1, GJA3, TLE4, ADRM1, SMURF2, SLC4A1AP, UBE4A, CROCC2, SLC39A10, RTTN, ERP27, HSPA2, TTLL7, SNX25, BRIP1, RRP12, SLC6A5, ARF6, PIK3CA, SMG6, PIH1D1, NFAT5, SYCP2, MOGAT2, ANKRD17, RPS16, NOL7, TP53BP2, SLAMF1, RHBDL2, GNA11, TTC4, TP63, OXR1, RPGRIP1L, H3C7, NDST4, CFAP263, DSCAML1, PIP5K1A, MGA, BEST1, FOXK2, TIGD7, ZKSCAN5, RTN2, MYH9, MOGS, CRADD, RANBP3, NBEAL1, KIAA0232, TXNDC11, NF1, CHD9, PROB1, IL5RA, KIF20B, RGS20, GPT, HRG, SLC30A8, MST1R, ROS1, SNRNP48, DCTN2, CACNA1C, SHANK2, TTBK1, TBC1D31, GLUL, LARS1, HMOX1, TAF6L, RB1, GLIPR1L2, SPRY2, ABL2, IHH, DSPP, FTL, MCMDC2, NET1, ZDHHC5, SSX2IP, CCDC194, TYK2, BTBD3, NOCT, DNAH7, FCRL4, INSL5, ROCK1, CHRNB1, TMEM184C, ST14, ACSBG2, NACA2, P3H1, ODAD1, PTBP1, GNG13, C6orf89, PHACTR1, MED13L, FAM170A, GPD2, MBD5, ZNF575, RBM43, FAT3, EPB41L2, STRAP, NT5C1A, TMEM132C, UBE2O, AGAP3, COCH, DACH1, ESCO1, CD180, RGMB, CYP17A1, GSX2, ABCB5, TOPBP1, CCDC40, KIAA1549, KAT14, ADAM23, SRD5A3, NPR1, TTC16, LAMA4, MYH1, CALR, RNF144A, NCAM1, DCT, ERN2, PPIL2, KMT2E, MTO1, PRICKLE1, INSRR, ASCC3, ATN1, GCNT2, METTL5, ZBTB20, PKN2, GPR85, SMCO2, WDR90, JAK2, PAN2, ANKRD46, MED17, FAM177A1, KRT5, BCL7A, MAST2, LRRIQ1, ANKFN1, VPS13D, RRP36, CDH8, LAX1, EHD2, GPATCH2L, CAPRIN2, CRYM, IGSF10, PPP4R3B, CHRNA1, HNF4G, NARS2, SLC6A2, MC1R, CXXC1, SPATA1, KCNG2, DNAJB13, EEFSEC, MLLT10, RSPRY1, WSCD2, HNRNPA0, PAFAH1B3, CWC27, MON1A, PROS1, TAF5L, PLEK, CSMD2, NBPF9, IFNLR1, COL6A1, ABCB8, DNAH5, XYLT1, ZNF704, CDK12, SMG1, SARM1, FBXL13, GPR158, PLEKHG4B, LPCAT3, RPA1, SHC3, LRRTM4, CRTC1, GRHL2, OR5D14, EBF2, PLXNB1, ARSI, NPAT, SYTL3, MRI1, PKNOX2, BLTP1, DSTN, ZNF614, WNT3A, SEC24D, ACTN3, BNC1, MYO5B, UBALD2, MLF1, THADA, SLC2A3, GFPT1, GHR, CR2, C10orf90, HDGFL2, PCDHGA1, ATP8B1, CCDC150, STX11, VCP, ATP13A2, KRTAP12-4, TMEM67, ZNF263, ZNF142, SLC12A1, NCKAP1L, SLC2A9, ADAM29, CD5L, ZNF423, TRIM28, SCCPDH, APLP2, HERC2, RNF169, STAT5B, THBS4, MAGEL2, VRK3, AKAP3, CTDSP2, FHIP1A, LGR5, SLC1A4, KIF7, ATP10A, SEC16A, EXOC7, HMCES, DMRTA1, POT1, GCC2, PHF23, CHD6, C1orf167, GLRA3, JAK3, CMAS, FCRL5

Column: 41523_2023_572_MOESM2_ESM.xlsx-Supplementary_Table_14-Unnamed_7
Caption: therapy in combination with chemotherapy as part of the TCHL phase II clinical trial (ICORG**1**)  Supplementary Tables 1–17
Genes (34): FGF4, CCNE1, MCL1, ZNF217, PRKDC, KMT2C, FAT3, MAP3K1, KMT2D, NBN, BRCA2, ARID1A, NF1, PRDM1, ERBB2, CCND1, EGFR, ESR1, AURKA, ZNF703, FGFR1, ERBB3, GATA3, RNF43, LRP1B, BRIP1, TP53, MYC, SPOP, GNA13, NCOR1, PIK3CA, PARP1, ATM
